Paper: PMC6639256
Gene lists read by software from the paper's tables and supplementary files (Rummagene). Names were converted to human gene symbols, whatever the organism studied; row order is not kept.

Column: CAM4-8-3875.nxml--Symbol
Caption: genes. A total of 75 DElncRNA‐nearby target DEmRNA pairs were obtained that consisted of 5**4**  The DElncRNAs‐nearby DEmRNAs pairsStartPOU5F1BCBX2CBX8MYEOVFOXQ1FOXF2GPC5CYP4F2CENPLWDR74CGNL1B3GALT5LOC100130370BAHCC1MYO1GFAM84BMYCST6GALNAC1TRIP6MUC12MUC3ASYNCRIPIGFL2LEMD1SOX4ERVMER34‐1ALYREFMYADML2PYCR1NOTUMKCNMB4FFAR2CD22DMKNTMEM147SERINC2ABCC6SIC1orf210CDC20NDNFCATSPERBLTFPPARGC1AARHGAP11ASLC1A7LRP8HDAC2RRP1WDR66HOXB13TTLL6PAQR4PKMYT1CLDN9TNFRSF12ABTLAFGFRL1SYNE3NUP35CD19GIMAP7MEGF6SGK223BMP4LSP1FAIM2RACGAP1STX1A
Genes (19): ALDOB ASPG BEST4 CDC6 CR2 DNAH5 DPEP1 FOLH1 HS6ST2 INSL5 KLK10 KRT6B PIWIL1 PLA2G2A SLC30A10 SLCO1B3 SPIB STAC2 TCL1A

Column: CAM4-8-3875.nxml--Unnamed_4
Genes (67): ABCC6 ALYREF ARHGAP11A B3GALT5 BAHCC1 BMP4 BTLA C1orf210 CATSPERB CBX2 CBX8 CD19 CD22 CDC20 CENPL CFAP251 CGNL1 CLDN9 CYP4F2 DMKN FAIM2 FFAR2 FGFRL1 FOXF2 FOXQ1 GIMAP7 GPC5 HDAC2 HOXB13 IGFL2 KCNMB4 LEMD1 LRATD2 LRP8 LSP1 LTF MEGF6 MUC12 MUC3A MYADML2 MYC MYEOV MYO1G NDNF NOTUM NUP35 PAQR4 PKMYT1 POU5F1B PPARGC1A PRAG1 PYCR1 RACGAP1 RRP1 SERINC2 SI SLC1A7 SOX4 ST6GALNAC1 STX1A SYNCRIP SYNE3 TMEM147 TNFRSF12A TRIP6 TTLL6 WDR74
